Paper: PMC3638713 (part 12 of 31)
Gene lists read by software from the paper's tables and supplementary files (Rummagene). Names were converted to human gene symbols, whatever the organism studied; row order is not kept.

Column: OTT-6-447-S4.xml.xls-t-test_p-value_threshold_0_01-Unnamed_106
Caption: Health. The fold changes of genes that were upregulated in cancer are also reported (**Supplementary Table 4**)  The fold change of genes that were upregulated in cancer
Genes (2208): PDSS1, SRSF2, TIMM50, EMG1, WASF1, CENPE, MALSU1, STAMBPL1, ZBTB34, FUBP1, IGBP1, THOC5, AGPAT1, RPL7A, PPT1, GPATCH8, RBM39, COG5, ZNF189, KPNA2, RNF157, PI4KA, EFCAB7, RPAP2, RPL37, NUP107, RAP2A, EIF4ENIF1, TTK, TRAF5, ARID2, DUS4L, ERAL1, EP400, NUCKS1, WDR82, LENG8, MED23, SSBP1, QTRT2, RPL13A, TTF1, ENSA, DCAF16, SND1, PHF6, DYNLL1, UPF2, CAPRIN1, ERBB3, PABIR2, DDX51, CCNJ, NBAS, PARD3, TTLL12, EIF5B, RNF26, EBF1, MRM2, COMMD2, ZNF107, JPT1, EXOSC2, CACYBP, DNAJC9, SPATS2, CERS5, MCM8, RBMX, TDG, ATRX, DGKZ, LEMD2, MIS18A, CYBA, BYSL, RBPJ, SUMO4, COPS6, CUEDC2, ZBTB26, POLA2, MEAF6, HSPA9, RPL14, MAP3K7, RPA1, TNPO1, TCF3, CDYL, FAM204A, COMMD9, BDP1, PHTF2, RPLP1, HSP90AA1, ZNF217, EXOSC10, TASOR, CASP2, FAM50A, NKAPD1, PRKD2, LIG3, CIZ1, WASF2, YTHDF1, CCDC97, PDRG1, PRC1, EIF4B, ZFR, ZNF146, LZTS2, TMEM101, RAN, FLYWCH1, IK, NEK7, SLC61A1, WASHC2A, FANCD2, SANBR, GRK6, ZNRF1, FHL3, DDX54, BLOC1S4, BUD13, RAB24, SLC25A6, NOL8, MAD2L1, SAP30, FAM199X, DUSP7, NSUN4, MFSD6, RFC4, ZKSCAN4, TULP3, P4HA2, WRAP73, USP11, SENP1, PPP1R12A, RPL36A, RPL19, NUP43, LUZP1, MTCL2, KLHL7, RANGRF, RPL10A, RNF4, CCDC93, TMEM69, ZBTB35, RPL7, ABCF2, YME1L1, RAB5B, SGCE, UBE2A, PTPN23, CCSAP, CUTA, EZH2, DSN1, VPS16, TCOF1, NSMAF, SSR1, NUFIP2, MCM10, DHX9, CCDC88A, CNOT4, DPCD, COL4A1, PLXNC1, CKAP5, DYNC1H1, UBAP2L, JADE3, CDCA3, FSAF1, DHX33, PNMA1, POMT1, TPR, SMAGP, TRIM59, ARID5B, DYRK2, MPZL1, PAFAH1B3, CENPK, SOX13, SMPD4, DTNBP1, ZBTB9, SRPK2, PRRC2A, RTL8C, C9orf85, U2AF2, RBMX2, PDCD2L, DRC8, SERPINI1, PPP2CA, SNAP47, SCAMP1, EOLA1, UBA2, DALRD3, PSMA1, ARHGAP5, ELOVL2, RABGAP1, TTC9C, MED12, POLR3A, DYNC1LI1, RPL10, SFSWAP, FNIP1, RPS15A, HSPA1A, ROMO1, ACLY, CPNE1, MTBP, STK24, APIP, H2AZ2, CDC25C, NUAK1, RNF187, METTL21A, CCNB2, CCDC137, MARCKS, CDC27, FBLIM1, EXOC6, MCM2, ABL1, PA2G4, DPM2, UBN2, ITGA2, SHCBP1, DLG1, PSMC3IP, PUS7, PTBP1, UCKL1, UTP25, TPI1, MED28, NSUN5, CAND1, ITGB1, TIGD7, UHMK1, HARS1, NOP58, UQCC5, PKN1, MAU2, ENTREP3, GNA12, INTS4, DBNDD2, ATP5MC2, ARMH3, NUP62, MAPK1, CANT1, SART1, TRAFD1, DMTF1, RUFY1, APEX1, SMC1A, TBCB, RNF216, TMEM107, SUV39H1, TAF6, AHSA1, TCEA1, NIPA2, SNRPE, FBXO46, PDHA1, CCAR1, ENTPD6, RIMOC1, ITGA6, PRKAA2, SEPHS1, TXN, NEU1, FZD7, ARFGEF2, RHOT1, MACROH2A1, DCTN4, ATP1B3, WIPF2, MTCH1, FNBP1, WDR54, ATP6V1G2, CDC6, EXOC2, BACC1, DCAF1, STAG2, TMEM230, RBM14, FKBP1A, ANP32E, ILF3, CCDC6, SSR2, CHKA, NPC1, C4orf46, DBF4, RHOC, ZNF93, SMARCC1, NSDHL, ZNF343, ABHD12, SNX12, RPLP2, ZNF117, CNIH4, GNAZ, AGTRAP, FAM120AOS, KIF5B, HSPA4, C6orf62, ARHGAP26, GJA1, AGBL3, GNPDA1, DENND10, NEK4, BOD1, TUG1, PPIH, DPP8, WDR77, RRAGD, CRACDL, LNPEP, IMPDH2, C6orf136, MIEN1, ZNF623, DENR, FERMT1, URI1, SAPCD1, CPD, TDP2, HMGA1, ATAD5, CDIN1, NUP214, RPS9, RALY, CUL2, ZNF26, HYPK, EIF3E, ABRAXAS2, ZNF200, DDX21, C2orf76, GINS1, CUL4A, SNRPA, GLRX2, SCFD2, CENPA, RFC2, POLR1G, SCML1, HMGN4, NOP56, RACGAP1, ASTN2, SF3B2, DNPH1, EXOG, SPRTN, UIMC1, USP36, GAPVD1, NUCLEOLIN, METTL2A, GEMIN5, CDK2, RPL12, NCOA5, DHX8, ZKSCAN5, HLTF, GTF2E1, WDR75, SFR1, TBCE, CCZ1B, AIDA, IPO9, RPP40, SLC25A40, CDK4, MLLT10, AVL9, ATP7A, ZNF282, PFDN6, CAP1, TRIM39-RPP21, KCTD6, SPTAN1, SMG7, STIL, HNRNPR, RB1CC1, SLK, SSB, UTP6, CAMLG, TCAF1, AKR1B10, OGA, CHTOP, NEMP1, NRAS, ALDOA, DKC1, PREP, DRG1, STC1, HMGXB3, KMT2E, KCTD7, NEK2, NDUFB11, SRPK1, MYBL2, WRNIP1, MKRN2, DSCC1, TRIM27, MFAP1, MGAT4A, NUP85, ADCK2, WDSUB1, ERMP1, CHCHD2, VPS54, ZIC2, DEK, NSD1, MRPS18B, SCRIB, ZNF473, SFPQ, UBE2I, RPL7L1, NOP16, RASAL2, EIF3M, EXOSC7, CENPV, NFYC, PARPBP, MAML1, CENPW, HARS2, POLA1, HEATR6, ONECUT2, CSRNP2, SUN1, PPP1R9A, NME1, KNSTRN, CC2D2B, KIAA1958, CTTNBP2NL, DDX20, UNG, TUBB4B, SLC26A6, DPY19L4, NXT1, RBM24, STEEP1, RALBP1, DSP, SGSM3, PUM1, SLC25A3, TMEM223, RHEB, COG1, ARPC1A, SERF2, KHDC4, ANKS6, RUMY2, CC2D1B, CTDSPL, ZNF581, BOD1L1, TMEM216, PTK2, USP21, CEP78, YARS2, TMEM9, STIP1, THY1, SRGAP2C, ZNF3, NRDC, RNASEH2A, ATP6V1C1, TK1, ABI2, HSPA1B, UBC, SAE1, UBL7, ADSS2, CHD3, ASH1L, RNF145, HEATR1, DDX41, PWP1, VPS13A, GPN2, EIF2AK1, SNRNP200, KIFAP3, SPATC1L, SORT1, ACTB, RTF1, CRTAP, TRPC1, GALNT11, YTHDF2, PPIA, TMEM184B, XPO5, GBF1, FBXO5, C11orf68, RPL29, SEC13, LSM14A, MND1, SRSF9, MRPS27, ZDHHC9, NARS1, USP1, TIPIN, DRG2, UHRF1, IRGQ, KDM3A, MED22, B4GALT3, POLE3, CTNNAL1, PCLAF, SART3, PTGFRN, RPL27, NFYA, RRS1, ACYP1, XRCC6, MTPN, NAT10, AGAP3, CLIC1, ZSWIM5, STRADA, MRTFA, POLR1F, TRMT1, SERPINE2, GPC3, CAMSAP1, GOLGA2, INPP5F, CLTA, KIF20A, DTNA, PFAS, NRXN3, CNOT10, DHX34, OFD1, STARD7, RPS6KB1, DDX5, MECOM, ZNF544, LAGE3, UBQLN4, PSPH, PRDM4, NACA, PPP1R16A, PRRC1, GPATCH4, CASC3, YWHAB, BTAF1, CCT4, ASXL1, MAPK9, EMD, AGK, SBNO1, ADNP, CDK1, SWAP70, PRICKLE4, ZSCAN9, TTC17, STAU1, DYNLRB1, NRF1, PHIP, CCHCR1, VPS26A, NUDCD1, BRD3, ZSCAN12, ANXA11, COX10, PDE7A, CEP295, FKTN, MED24, FABP5, SLC9A6, SMARCA4, PRR3, PLVAP, FKBP4, PTMA, PAK1, B3GALNT2, HSPA2, DROSHA, AIRIM, RBM42, SMYD3, TMCO1, C5orf22, SLC37A3, RPRD2, ARHGAP19, AGO2, METTL1, ATP6AP1, TAF9, DDX56, IGF2BP3, GDPD1, DNAJB6, KCTD10, NDRG3, MARCKSL1, SMCHD1, CHD1L, PDCD11, TMEM14C, DHX15, SLC38A6, VOPP1, PFDN2, HNRNPC, STAM, EIF3A, BCAP31, CAPNS1, PTCD1, METTL4, SIN3A, RBM4B, SRM, RBM10, TPP1, EIF1B, UBE2Q2, PRRC2C, HP1BP3, TRIM33, RNASEH2C, COQ4, DPH6, FAM133B, NKIRAS2, ZNF697, HOMER1, ZNF805, FOXP1, RALGAPB, ACACA, CDK12, ZNF875, AIFM2, TLCD1, ATF2, ABT1, CUL4B, COG2, HEXB, RPL5, TAF1A, ATP1B1, CBX3, QRICH1, COA1, RPS10, ZDHHC13, LPCAT1, ZNF207, NELFB, DDX46, MRPS35, COLGALT1, TCFL5, TACC3, RPL18, SF1, PPP1CC, STXBP6, RBM41, RIPK2, ZMYND19, EXOC6B, PTPN11, BRIX1, AMBRA1, NPLOC4, STK25, OLA1, RUMY3, ZNF320, SMG9, ELOC, LIX1L, VGLL4, TOP2A, ANKHD1, VPS35, FASTKD3, PHF19, COL4A2, MDC1, DEDD, CHEK1, RABIF, ZNF292, ARHGEF11, SESTD1, ATG12, PLEKHB2, LGTN, RNF20, NUDCD3, SUMO2, ZNF532, MCRS1, DPF2, FOCAD, GRN, CENPH, MAPK1IP1L, SET, AURKB, CDK19, PES1, GSTA4, UNC5B, SOWAHA, MCU, DCLRE1B, FIGNL1, ANGEL2, GAPDH, RUMY1, ACSL4, SPTLC1, RPL23A, SLC75A1, BOLA2B, WARS2, MTPAP, YWHAG, PPP1R14B, TRIM52, CCDC34, GOLGA3, TMEM183A, RMI1, RPS4X, EFTUD2, MCAM, RIC8A, EPRS1, CDK5R1, ISG20L2, MAFG, MMD, COPB1, CWC27, RUMY4, ZNF652, WDR35, BMS1, ATP6V0B, ASAP1, PRKRIP1, MPHOSPH9, ITGB1BP1, DDX50, MASTL, CPAP, RPL17, EP300, MTHFD1L, CEP95, NCAPG, NHEJ1, MRPS24, CEP85, RPL15, SUPT20H, PRIM1, WASHC2C, SEL1L3, SUPV3L1, CENPI, CNOT3, POLR1C, CDC42SE2, DDX55, MAP3K1, GLA, DESI2, DDX42, RRM1, PRLR, RAB35, PET117, ARF1, FN3KRP, PRPF4, CCDC59, RPS6KC1, MEA1, IDI1, WDR1, ZMYM3, XRCC1, RBM12, CS, UTP4, VDAC1, ARFGEF3, RAD50, HNRNPD, CBFB, TMEM201, PRUNE1, RNGTT, UNK, CDK5RAP2, RP9, PPP3CB, H2AX, GOSR2, PGF, CD34, UBR5, KPNA4, KBTBD2, RFC5, PSMB3, SERF1A, PSME3, ZNF567, CLSTN1, PRKAG1, RNF10, ZNF585B, C7orf25, RAB23, PDS5A, MED15, RBM15B, ADA, HSP90AB1, RHNO1, TDRD7, SWI5, PTPMT1, CENPU, ATP6V1F, HSPA14, CCNY, SETDB1, GNPAT, PPP2R5D, CDKN2B, UBAP2, MKI67, NAP1L1, RUVBL1, RAC1, ADIPOR1, RPS19, PLXND1, FANCE, ZDHHC17, TAF12, RNF213, WIPI2, DDX39A, BICD2, RACK1, TYMS, CDK5, SCML2, BCCIP, BRD2, ECD, ZNF529, POGK, TUBGCP2, MAPK3, CLN3, RPS5, MRPS21, KNTC1, MGA, HMMR, UXS1, EDRF1, PRR11, ACBD6, NSL1, DHX35, ROBO1, FAIM, UTRN, RPS18, ABI1, DNAJC2, TUBB3, ENOPH1, RPS13, NSD2, TMEM38B, SMARCE1, MED29, PLXNA1, ZNF57, GPATCH1, ANAPC4, SUPT16H, EIF3H, HNRNPU, ANAPC7, FAM219B, SLC12A2, GDI1, ILK, NANP, STMN1, SUGP1, LARP1, COMMD5, LMCD1, IFT172, ADD1, EEF1D, TIPRL, GLS, PHF21A, ABCC10, RNF44, EIF1, CDKN2A, VPS50, RALA, RPL37A, PPM1D, TRIM24, NONO, RABGEF1, CKS2, DCAF7, MTMR1, BAG2, PEAK1, GTF2I, BSCL2, NOLC1, GTF2H2C_2, PPP2R1A, ZNF251, POLR1H, RUNDC1, BAZ2A, KHDRBS1, LBR, GTF2IRD1, NELFCD, SEMA3F, KBTBD4, ZNF260, ABCC4, GMNN, SIRAL2, POLR3F, MRPL9, KIF3A, ZNF7, FGFR4, RC3H2, RBIS, MAP4, TMSB10, AARSD1, FSD1L, GAL3ST4, LRRC37B, MSH5, BCOR, RBM45, DNAAF5, SINHCAF, BAZ1B, EYA3, HSPA8, CCT6A, C10orf88, NHP2, CSNK1E, TUBA1C, PEX10, NSFL1C, SACS, PLK4, JMJD6, MTRFR, SP3, SMURF2, XPR1, ARHGDIA, ZNF84, MAP1B, CYTH2, TEDC2, NUP210, B3GAT3, NAP1L4, PRELID1, FAT1, DNA2, EIF5A2, ZFP62, BIRC5, CSTB, TATDN2, TUBA1B, BAG6, ZNF468, RBBP7, CDK16, PPHLN1, FEN1, FOXK2, SNRPD1, ZNF713, UHRF2, LCMT1, CSNK2A1, SAP30BP, DNMT3A, POLR2B, PDCD2, TIMM9, ZNF518A, SCD, NUP205, RCN2, DCP2, TRIP13, PAIP1, GORASP2, PYGB, SLC35D2, KIN, C11orf58, IPO11, DXO, DIMT1, TRMT6, CCDC117, C8orf33, FTL, COX15, MRPL10, SLC35E3, CEP68, RANBP3, MRPL50, TMEM164, DTL, CEP135, ATG13, ATP6V1E1, VPS52, RPS24, KPNB1, CTNNA1, RPRD1A, ARHGEF3, CNOT11, PPOX, TOMM6, DNPEP, QKI, REXO4, SON, NCKAP1, GTF3C5, CD320, LASP1, LSM11, ZNF33A, GPATCH2, RPL9, LARS1, GM2A, EPS8L3, CMSS1, CCNA2, TMEM115, EED, YY1AP1, LCOR, CDC45, DCP1A, KAT7, TEX10, GLMP, RAB28, PAXIP1, SPAG5, IPO7, SLC71A2, CBX5, ACOT7, CKLF, SLC18B1, UBALD2, SNRPB, ZNF410, HDGF, XPO1, EXOC4, HDAC11, LSM2, RRP15, IFT25, NIPBL, PABPC4, NCAPG2, CFL1, TIAL1, CSPP1, LOXL2, KIF18A, FUS, SMN2, METTL5, KIF4A, MRPS23, PTTG1, USP24, ZWILCH, GTPBP4, RFXANK, NPM1, SENP3, TMEM267, SMARCAL1, REPIN1, WBP11, KLHL12, PSMA2, ATP2C1, METTL13, CNOT2, CUL7, MCM7, TBL2, SASS6, CIAPIN1, AKIP1, ATG7, BTF3, PRR14, GNL2, BANF1, GSDME, LAMC1, EFCAB11, TMEM14B, EME1, TMEM237, EIF4H, CENPQ, SNRPB2, MORC2, TARDBP, MAPKAPK5, STX7, AURKA, HSPA12B, CYREN, GIT2, PRPF6, CBLL1, PSMD4, LAS1L, R3HDM1, PSMB4, USP46, PAK1IP1, ARHGAP45, G6PC3, RPGR, ITPA, DOLK, SFN, LAMA4, NOL3, RBM4, KIF2A, TMEM8B, PUS1, HTATIP2, UBE2Z, NOP2, CYRIB, PRKCD, HSPH1, NOP9, MRE11, MRPS18A, GTF3C4, TRMT112, RBM15, RO60, COA7, RAD21, GOLT1B, TRIM31, SLC26A2, PAPSS1, ARID4B, BARD1, WDR48, CD2BP2, LARP4B, MYO19, MYBBP1A, FBXO6, CDC23, DNM1L, SF3B1, CTSA, SPARC, SNF8, UBE2C, PHF20, MTF2, GNL3L, HDAC1, POLR2G, NOTCH3, ZNF605, SLU7, SURF6, ENO1, GEMIN8, IFI27L1, CNOT6, ATP2A2, TRIM28, PRKAR2A, FMNL1, CWF19L1, SOX4, PYGO2, FRMD8, BOP1, MYLIP, WAC, IP6K1, PRKAB1, FKBP11, HSF2, MBNL3, WASHC1, CD46, PAPOLA, IFT81, SLC4A7, PSMC4, KIAA0930, TRNP1, TKT, TBC1D7, BAMBI, AAK1, LGALS3BP, TOMM22, UBTF, ZNF585A, MTMR2, DVL2, TOP1MT, MED25, DARS2, PWWP2A, GRPEL2, PTPN12, ZBED5, RARS1, MCMBP, PSMC5, MSL1, SMC4, MKRN1, MTA3, C2CD5, SPC24, QSER1, RANBP1, CPSF3, CREB3L2, RAD1, CRNKL1, TRIM37, KIAA1143, B3GALNT1, GIGYF2, LYAR, PMF1, ABL2, HNRNPH3, ADPRS, OSBPL3, HCFC1, DENND6A, SNRPC, RBM34, KIDINS220, GPHRA, FIP1L1, CDK5RAP1, NDC80, UTP14A, CTNNB1, NAE1, RASSF4, AFF4, CEP83, TTL, PNPT1, BORA, MMP11, DAP3, PCNA, GNL3, ZNF550, GPN1, ANP32B, TSR1, ASAP2, EIF2B4, ZNF782, TMEM50A, SAFB2, PQBP1, NOA1, NEDD1, PPME1, RBM17, BOLA2, YDJC, COIL, POLD3, SOX9, CCNB1, HS1BP3, AP3S1, GABRE, PRKDC, NEURL3, MAPK14, STRBP, PLCB1, ZNF621, ANKLE2, FTSJ3, JCAD, KRT23, LHFPL2, BMI1, BBX, UPF3B, NUTF2, ALDH18A1, MSH2, STRIP1, TOPBP1, PRP4K, AAR2, UCK2, METTL23, TIMELESS, RHOBTB1, AP4B1, DNAJC6, TAF4, HSPD1, SNU13, SNRPD2, EID2, RFC3, IRF2BP2, DUSP12, CSNK2B, NAA20, PUF60, SYS1, STX16, PTBP3, CCZ1, TSPAN3, RNPC3, RPL38, CEP170, ZNF322, TSG101, IGSF3, NELFE, HELLS, E2F3, HDAC2, ZSCAN5A, SIRT7, CDC123, JARID2, PPIL2, STX6, IARS2, GABPB1, FANCI, MANBAL, LRRC42, SREK1IP1, ANKHD1-EIF4EBP3, TULP4, AKR1C3, HNRNPUL1, BCAN, TUBA3D, KIFBP, ANLN, COPG1, PAPOLG, PHF20L1, IFFO1, DCLRE1C, SOS1, KLB, ZBED8, RAD51C, POU2F1, CSTF2, CENPF, EOLA2, RPS20, TMEM68, PTPDC1, RNPS1, MDH2, NUDT1, BLTP3A, BRCA2, TET3, ZBTB41, SPINDOC, DCAF13, FBLN1, VMA12, SF3A3, HNRNPA1L2, MTFR2, CGREF1, RAB22A, DNAJC7, DBN1, GTF2H4, ZNF451, SNRPD3, LUC7L2, MAGED2, HNRNPH1, C17orf75, EIF3D, KLHL21, COMMD4, TFPI, SMAD2, ZNF34, ZCCHC8, FOXM1, RBCK1, SOCS5, PLEKHA8, ZMAT2, SUB1, MDM4, WNK1, FAM193A, MRS2, CCT3, MYG1, BRAP, HSPB1, INTS8, RBM22, HNRNPM, PLPPR1, TAF11, TBCA, NOL11, USP42, KAT2A, GATAD1, BUD23, ANXA2, FBXO30, SUCO, GTF2H2, SOAT1, TAF3, RHOA, METTL3, GJC1, OTUB1, ELP1, HAUS7, MMGT1, SMCR8, DRAM2, P3H1, POLR1D, RFC1, BLMH, NCAPD2, TSEN2, DIAPH3, KRTCAP2, RAD51, BRAT1, AKR1C1, CFAP73, TBC1D13, MTAP, PIGC, RPN2, TUBB, ZNF318, MCM5, SRXN1, DONSON, GAS2L3, NUSAP1, ECPAS, ZNF862, MRPS16, EPDR1, NCOA6, PDCL3, ZNF384, RPL8, HTATSF1, CHAF1B, CALU, ZNF232, ARHGAP12, ZNF346, TIMM17B, AIMP2, SMC3, CEP350, TP53BP2, CDC20, CCT5, RNMT, RINT1, PI4KB, VARS1, PGK1, COPA, EIF2B1, VPS11, FBH1, SPIN1, USP37, PRMT3, TMEM209, SMC2, HGS, ZFC3H1, CBX1, ARL17B, ZBED4, SAP30L, CEP41, SERF1B, C18orf54, CDPF1, PDGFRB, USP14, TPX2, METTL26, MATR3, GPKOW, BSG, HPS1, HNRNPA1, C1orf35, SLC7A6, RNF8, CLTC, CKS1B, PSME3IP1, PSMG3, PLXDC1, MSI2, DENND5A, MRPL55, MACROH2A2, MPV17, OGT, POLG2, TSEN54, EMC8, RNF220, EIF3B, ACBD3, SLC39A10, DEPDC1B, YWHAZ, SVIP, PIGX, AKR1C2, BAX, PPP1R35, ALYREF, BUB3, PPP4R1, FAM120A, ATP6AP2, YIPF3, PIGU, KDM3B, VPS25, AGRN, MRPL43, NOC4L, PLCE1, G3BP1, MAP3K4, TMEM168, ZFAT, CDK6, SGO2, CCDC86, FAM222A, SNX30, NKRF, ZNF766, CASK, MMS19, ILF2, ITGAE, SPDL1, ALMS1, SLC41A3, SAP130, TTC4, XTBD1, CDCA4, ZNF664, DNMT1, RUSC1, AACS, VCF1, TSPAN8, NUP160, UBE2J2, DCTN2, RTN3, CNOT9, PRKCI, SRSF3, SFI1, RLIM, IARS1, DHX30, PHB1, MAD2L1BP, NELFA, KIFC1, SLF2, LEF1, UFD1, RCAN3, CETN2, RICTOR, AFG2B, HNRNPA2B1, TROAP, CHCHD3, VPS8, RHBDF2, TPM3, PGP, TMED4, KRAS, NECAB3, NOC2L, PIGT, SAC3D1, CCT2, SMNDC1, JMJD4, FCHO2, E2F8, PODXL, QTGAL, TATDN1, RNF34, TCIRG1, PABPC3, BEND3, CORO1C, TAF15, FASTKD4, HUWE1, TNFRSF21, POC5, RPP21, UTP20, PDCL, KDM1A, TRIM32, UBE2N, TASOR2, FNBP1L, PRRC2B, CTSC, COA6, ANKIB1, GDI2, GGNBP2, AFP, KIF21A, SLBP, ANKRD11, ZNF436, ZBTB10, H2AZ1, GINS3, PHPT1, UBE2D2, CMTR1, SOCS7, TNPO3, NAA25, PCBP4, FLVCR1, RBM8A, DYNC1I2, TOMM20, IFT52, NUP42, ARHGEF28, ENAH, MRPS30, FBXW11, ADSL, VRK1, AMMECR1, ALG6, BICC1, TACC2, NRBP1, NUB1, DAZAP1, SUV39H2, CCDC77, THOC2, IQGAP3, NOM1, SLC26A11, RGS10, MRPS17, RTCA, PTGES3, PARP12, CCDC22, RETREG2, SMN1, HNRNPA3, POP5, FASTKD5, MIEF1, PDCD5, MCM4, GMPS, IDH3B, FANCF, RPLP0, GLE1, PSMB2, DVL3, SPPL3, SSNA1, RAD18, EPM2AIP1, ATF7, AHCTF1, PPM1G, ARL17A, ZNF286A, RUVBL2, PRDX1, PARG, DLGAP5, MED1, BABAM2, RPL28, AZI2, LTA4H, ZFP64, MED20, SLC4A1AP, CCNK, SYPL1, SLMAP, SUPT5H, SACK1D, ZSCAN29, TEPSIN, RPS27, PAIP2, NUP133, DARS1, SH3PXD2B, SSRP1, DPH2, CAP2, GGA2, DR1, PSMD10, NUP188, TUBG1, ETV4, RPSA, PACC1, ELMO2, SULT1C2, TRIM39, EHMT2, ITGB3BP, ACTG1, SLF1, RPS14, MED13L, ORC5, KLHL23, OXLD1, MCM3, AIMP1, OCRL, TRIM11, KANSL2, CDKN3, CAMSAP2, ZMYM1, SNW1, CHD7, BMPR1A, CKAP2, TMEM109, HNRNPK, RBL1, VIRMA, WWC3, DLG5, TBC1D12, EIF4G2, EIF1AD, DENND4B, NAA10, ZC3HC1, NUP93, MAPKAPK2, ATP6V1H, TFPT, CRLF3, BTN2A1, PANK2, ZNF600, TOMM34, COX11, ZC3HAV1, NUP37, WDR46, HCCS, RRP12, SPON2, UTP18, AARS2, POLD1, COP1, GLMN, ATP1A1, CRTC2, POLR3C, UGDH, RPL27A, TRIM47, ARHGAP17, TAX1BP1, HMGB2, TXNRD1, PLAG1, SMARCB1, FAM20B, PXMP4, TMEM106C, CKAP4, CTCF, TP53BP1, KIAA0232, PSMD11, MRPL51, WDR70, DCTN1, NPEPPS, PPAT, ABCF1, CNOT8, PRDM15, ANKZF1, SLC35B2, GNB1, RCC2, TTC13, ZBTB2, EXOSC3, TSNAX, EXOSC4, ZWINT, LUC7L3, CDC25B, RASSF1, PSMD3, AFG2A, RPS16, LRRC8D, TMEM98, EHD2, SMG5, CMTM4, FBL, LDB1, SUPT4H1, NRM, CBFA2T2, C1orf216, NUP153, IPO8, RELA, UQCC6, CSNK1G1, CDC42SE1, TONSL, ZSCAN25, MGME1, ARHGEF2, PEA15, ATP6V0E1, SEH1L, S100PBP, NHSL3, RIOK1, TALDO1, PUSL1, UBXN1, PRCC, EDC3, SMG8, HAUS3, NKTR, NABP2, HIGD1B, PBXIP1, UQCC2, ARPC2, LRRC37A2, CLIP4, DUT, TJAP1, ADAM17, SMAD3, ZNF143, AIP, SMAD5, PSPC1, BZW2, METTL2B, DSTYK, NMB, PRIM2, CDC73, RPS23, RPL39, LIMS1, VMA21, MRTO4, MBTPS2, AEBP2, GSTCD, CHD8, HPS4, BROX, WDR26, EIF3F, GPBP1, COPZ1, ZNF71, METAP1, MED27, RRAGC, RAPGEF6, VAT1, BTBD10, AP3B1, CEP152, DDX11, FNBP4, AAAS, KLHDC3, VEZF1, TIGD1, NUP155, GTF3C3, COPS8, NCSTN, PSIP1, NOL7, GTPBP1, ZCCHC17, DUSP28, CSNK1D, ARPC5L, CANX, MDK, RPL35, HECTD2, DHX16, SP1, UFC1, CMTM7, SUZ12, MAP3K11, NFXL1, CDT1, GGPS1, RBM12B, SF3A1, CHML, NSF, NAA40, MROH7, PYCR2, PSEN1, AP3M2, GCN1, SRSF1, CSE1L, SYNRG, BBLN, TRRAP, LIG1, PABPC1, ANKRD40, MED19, WDR74, TCERG1, USP33, ATP6V0C, S100A10, DDX18, DIS3L2, SMYD5, TCHP, SMARCD1, GABBR1, TRMT61B, H3-3A, VBP1, SKP1, ZGRF1, MID1, FAF1, TCP1, RAB3GAP2, C5orf34, NAV1, PXDN, PURB, CPSF6, RAD51AP1, TLK2, ASPM, SDE2, TMPO, HMGXB4, TAF5, REST, GPD2, TARBP1, CACUL1, UBD, HMGN1, LRRC1, STK4, CDK7, DDX59, MCM6, FOXK1, ANAPC5, NKAP, BRD8, EIF4A3, U2SURP, GPAA1, CAPZB, GGCT, PDZD11, GTF2H2C, CIAO1, EXOSC1, ATAD2, TGFBR1, ELOVL1, AATF, CHAF1A, RAB11A

Column: OTT-6-447-S4.xml.xls-t-test_p-value_threshold_0_01-Unnamed_110
Caption: Health. The fold changes of genes that were upregulated in cancer are also reported (**Supplementary Table 4**)  The fold change of genes that were upregulated in cancer
Genes (650): EIF2S3, ALDH3A2, UGT1A4, AKR1C1, RORA, KCTD3, KRTAP5-8, PCYOX1, CIT, VAV2, CANX, SON, ELOVL6, PLIN1, TAAR5, CDK8, ZKSCAN1, TMEM53, AMACR, OTUD4, MEMO1, KRAS, SOS2, MEGF9, GTF2H2, STARD13, HS2ST1, MIPEP, SYPL1, ICE2, AP5S1, CEP76, TBC1D8, OCRL, SLCO1B3, NFE2L2, CDK14, LIMS1, PAQR3, ZNF124, APC, PNLIPRP1, SETD2, UBE2G2, SMC5, KRT33B, CUL2, AHSG, PRPF38B, CNR1, ABHD2, PGRMC2, NEU3, RNF170, QSER1, KIR2DL3, DPY30, SLC39A8, SPEN, RBM25, TMEM106B, ZBTB38, FBXO28, DUT, FMO3, PTPRC, PFDN6, UGT1A5, TGOLN2, DCTN5, LYST, CD164, TUBGCP2, GOLGA5, BAG5, SLC17A5, MYL6, PSME4, GAPVD1, MPZL2, HFE, ATRX, OR1D4, CEP104, IKZF5, CRBN, PDCD4, USP46, MOB1A, ETS1, VDAC3, PDE3B, ZNF277, TYW1, ITGB3, KLHDC10, GADD45A, FLI1, KNTC1, USP33, ST3GAL6, CLCN3, NRIP1, SOCS6, PRDM2, ZNF654, NUP50, PALS1, CFLAR, CSNK1G3, NET1, SSX2IP, RHOBTB3, RSRP1, GABPB1, TP53TG3B, MTUS1, GTF2H2C, GALNT1, HNRNPA3, GBA3, PRPF40A, EHHADH, PPP1R7, RAB35, FABP7, BAK1, ATXN7L3B, FAM169A, PDLIM5, PTPN4, TXNIP, SNTB1, FBXO21, RIOK3, BCL11A, ATP5MG, CAPZA2, H3C6, MBL2, ATP13A3, CIAO1, SUMO2, ELF1, CEPT1, SLC4A4, UGT1A1, B2M, CKS2, GALNT10, IDH3A, CAT, PSMC6, GLUD1, GRK3, UQCC1, ACTR2, PSMD4, KIF5A, CDC14B, DYRK3, HSPA4, PMPCB, CXADR, NBPF10, DTNA, FAF2, KPNA2, TRAM1, F5, SAMHD1, MSMO1, CCND1, INTS13, NNT, PLAA, NCOA3, ADK, CENPA, VRK3, TNIK, HIGD1A, USP34, PPP4R2, CYB561, EPHA1, TEX30, UGT1A3, DNAJA2, PEX14, CENPN, INTS11, RARB, TBCCD1, ADH1B, RANBP2, RMDN1, EED, RBM12B, CLTCL1, ARL1, YAF2, LIN7C, SLC25A17, PKP3, SLC25A14, G3BP2, F13B, ATP1B1, LYPLA1, TCAF1, ZMYM2, HTATIP2, CHMP5, DBT, PEX16, UTP20, CADM3, KIF5B, ATP8A1, ARIH1, MBNL2, PTPN11, MLLT10, CDC50A, DCPH1, EXOSC4, DNAJA4, PRR3, SLC16A1, ACVR2B, ISCA1, PRR14L, GFPT1, UBE2H, CLIC4, RNF115, LAMP1, DPP4, TRAPPC9, ZC3H11A, RPN1, HGH1, WDR44, APOBEC1, SPTBN1, CASP2, NLK, WDR70, OSBPL10, CDH4, STAM2, HSD17B6, RAB4A, VPS13A, HAUS3, USP1, ITPR2, UNG, NDUFA5, RC3H2, XPO7, NF1, HIPK3, STT3A, ERAP1, PAX6, FMR1, FASTK, GAD1, CA14, OR1D5, PAOX, SCARB2, DERL1, NKTR, EDEM3, ATG12, SEC24B, SCAF11, RPS6KB1, SLC2A5, PDS5A, WASL, TOP1, UGT2B4, FNDC3A, RTN4, LRRC8D, IDI1, NUP88, CASP6, METTL13, HELLS, RPL39, TWF1, BMPR2, CUL5, ETFA, ANKRD40, UBFD1, TMEM33, USP14, PRAMEF12, ABCB7, UBE4B, TAX1BP1, ITGA6, PDE6D, RUVBL1, TAS2R14, RAD21, TCF7L2, SSR3, RB1CC1, CHD4, PPIG, ANKRD46, ZNF281, TOM1L1, KIF4A, ENPP1, UGT1A8, AFM, ALB, SNRNP40, IL6ST, G3BP1, AADAC, SORT1, UBE2W, UQCRB, CRKL, CSNK2A1, PAH, TMX1, PDCL3, UBE2B, BUB3, TAP2, PARG, PROX1, FAXDC2, PTPN1, EIF4G1, ELOVL2, UBE2J1, MED7, CYP2E1, MET, ANP32A, AASDHPPT, CCDC6, SPIN1, GNS, PDIA6, PSMF1, STAT2, HIBCH, ROCK2, TP53TG3, GLYAT, TRIP11, RPP14, RETREG2, NPAT, TRIM37, LAMP2, ADH1C, MALL, MEP1B, MINDY2, PIK3CA, ASB9, ALDH1A1, CPB2, SMARCA2, GABPA, PALM2AKAP2, DHX9, PLEKHB2, EFNB3, UGT2A3, NAA15, ZFAND6, F11R, ZFYVE16, ATP6V0A1, SULT2A1, ATAD2, PPIC, KRR1, RAD17, TNFSF8, CSNK1A1, EGLN1, SLC16A10, WIPI2, EFR3A, DCAF17, PI3, QRSL1, SLC35A3, CYB5R4, METTL8, PAPOLA, GLOD4, SIRT5, GATM, XIAP, RECQL, CASP8, AMBP, HDHD5, CYP3A43, SEL1L, ARMC1, TEAD1, MBNL1, PTBP3, KDM4A, ZCCHC4, PRIM2, TTPA, AGGF1, SETD1B, ZNF224, CRK, APOA2, ATP12A, MAOB, GTPBP8, ARL6IP1, PIK3R1, GPLD1, PPP4C, WIPI1, SELENOP, TOR1AIP1, TMED7, UFL1, NEK1, ENTR1, BRAP, AGFG1, SNAP25, MDH2, PPP4R3A, CEP170, ACOX1, WNK1, ERMP1, EPRS1, CLN8, DAZAP2, ZNF710, SLC31A1, ANKRD11, SCYL2, NBN, COQ7, PGGT1B, RFX7, ABRAXAS2, KPNA1, SPAG9, TLE1, CYP51A1, EIF2B4, GLUL, ALDH5A1, RNF19B, NFAT5, DDX17, CHD1L, ACSS3, CRCP, TIMM17A, TRIM10, TRAK2, UBE2G1, NEK11, AKR1C2, EZR, LPGAT1, ODR4, PRPF4, AKAP13, FANCI, CCDC186, PAK2, TMOD3, SPAST, MAP7, CCNT2, UGT1A6, RAB2A, RYBP, TMEM183A, NRIP3, FANCG, EFCAB11, PHACTR2, ILRUN, COX11, NBPF1, ZBTB43, CAND1, ITCH, PEX13, CACNG4, LACTB2, UBXN4, NKRF, PDIA4, FLRT3, DYRK2, NUTF2, AIMP2, HACD3, OXR1, GYPB, DHX35, BLTP1, GLUD2, DNAAF2, AAGAB, PTP4A2, CDC14A, SEC63, AGPS, LRIF1, PRKAR1A, NIPAL2, MBNL3, GNB1, TUT4, KLHL24, RAP1A, CYLD, MYL12A, UGT2B28, AK4, SCAMP1, SMAD5, YIPF6, APIP, GTF2H2C_2, USP25, PSMA2, UGT1A7, SHLD2, SIGLEC6, MGAT2, PTP4A1, TMCO1, SLC11A2, APOA1, MAP3K2, ABCG2, DENR, RHEB, MOCS2, ANO3, LIMD1, CAMSAP1, IVD, PDIA3, SLCO1B1, CDC40, SAT1, ADH6, PSMD1, SLC30A1, PANK3, SCP2, BRCC3, NR5A2, YES1, ADAM10, C1QTNF3, S1PR1, SDHD, ACSL6, SLC19A1, MARCKS, UCHL5, IBTK, PRRC1, UGT1A10, SYNCRIP, STAMBP, HHIPL2, FBXO38, BCLAF1, INSIG2, MDM2, PEX11A, USO1, TMEM260, RMND5A, RAB8A, PCTP, COBLL1, ADIPOR1, GRPEL1, PPIB, TMED2, AP1AR, SMN2, CALD1, SMC3, MRPL19, ATF2, CELF1, KARS1, RET, KPNA3, HADHA, ARHGEF5, WASHC4, EID1, DERA, SERINC3, PGM3, SIKE1, SLC35E3, HLF, SAR1B, IFI16, GGA2, HSP90B1, CDC42BPA, SECISBP2L, ZEB1, ASCC1, PCLAF, TGM5, TF, CLCN5, CRAT, TXN, UGT1A9, EBAG9, IL6R, ABI1, SMN1, KCNA1, SRSF7, CHRNA3

Column: OTT-6-447-S4.xml.xls-t-test_p-value_threshold_0_01-Unnamed_112
Caption: Health. The fold changes of genes that were upregulated in cancer are also reported (**Supplementary Table 4**)  The fold change of genes that were upregulated in cancer
Genes (137): CSNK2B, DCTN1, NONO, TRIM28, GPHRA, SSX1, SLC1A4, SSX2, NUP160, FADS1, SLC38A6, CDK1, PLCB1, FIRRM, SAPCD1, HSPB1, CENPU, FGF2, GPHRB, SSX3, RALY, NUTF2, CSTPP1, HCFC1R1, PITPNC1, FAM50A, DOLK, H2BC12L, GINS3, TAB1, EFNA4, MET, BOLA2, REXO4, NOL7, BRD3OS, PCIF1, PBXIP1, ELMO1, MSI1, NT5DC2, H2BC9, ZNF174, CSTF2, COPS6, ZNF79, KIFC1, MPPED2, HPS4, PBX2, GM2A, ABCC10, ATN1, SPON2, H2BC17, AKR1C1, SAXO6, H2AX, AKR1C3, H1-2, CLCN7, ENC1, RACGAP1, SSX2B, CELSR3, TKT, GINS1, TSC2, GTF3C2, H2BC12, STK25, PSMD1, NIF3L1, SMARCC1, MCM4, PRIM1, PKD1, TIGD6, TOMM40, UBN1, MAPK14, SLC25A44, CARS2, LRP4, GPX2, TUBA3C, ANO10, NOL12, MAP4K4, RAD54B, CKAP2, COL4A3, STXBP6, AVL9, NAA10, EIF6, MMP11, CAD, PATZ1, UGGT1, EIF2AK1, PRRC2A, RRP9, CENPN, STT3A, AATF, MSH5, EIF5A2, HTR4, TRIM16, CDC123, KDELR1, UCKL1, COPS7B, HOXD3, TMEFF1, PLK4, CAPN15, HOXD4, BOLA2B, LYRM4, AURKA, FEN1, VARS1, MORC2, COLGALT1, LSM2, CUL4B, SNRPC, TLE1, ZBTB18, H2AC17, WHR1, FAM168B, CENPI, CCT7, UNKL

Column: OTT-6-447-S4.xml.xls-t-test_p-value_threshold_0_01-Unnamed_116
Caption: Health. The fold changes of genes that were upregulated in cancer are also reported (**Supplementary Table 4**)  The fold change of genes that were upregulated in cancer
Genes (209): GORASP2, KRTAP7-1, NPEPPS, WDR62, PRKAB2, MTX2, HARS2, ZNF550, GRINA, GPAA1, RBM19, PSME3, TBC1D16, GBA1, DUSP19, PARD3, ESM1, GCN1, ABCB6, ZNF783, HNRNPA3, ATP6V1H, DAXX, SMG7, TOMM70, DPH2, POGZ, BAP1, XPO1, RTEL1, NSF, LSAMP, ADCY6, TAF2, UBR5, UNC13B, MRPL58, DHX34, MVP, IFRD2, SCHIP1, VPS13B, PKP4, ZNF623, MAN2C1, CANX, PSMB4, CLTA, PSMA1, TRRAP, PMF1, CIAPIN1, NEK2, GABBR1, TBL2, AK9, GAD2, NEDD4, AKR1C1, SPTAN1, ATP6AP1, MSH3, MAP4, SLC39A7, ERI3, NDST1, UBD, CCNE2, SLC38A10, NCAPH2, NMT2, TBL1X, BCAT2, RARA, NCOA2, HTATIP2, MAP3K11, MTFR1, SLC4A2, ATRIP, RBM10, DDB1, ACACA, IL6R, CAP2, TLE1, UVSSA, NMT1, PEX19, GART, TNFRSF6B, KIF3B, NHERF1, RABL3, RNF185, STK3, KHNYN, RHOBTB3, NUP62, POLR2K, SQSTM1, ZSCAN30, ANKRD40, SCAMP3, MBLAC1, CSNK1D, ZIC1, STC1, HSPB1, CHD1L, TARDBP, ARIH2, FLAD1, FOXK2, ALDH3A2, ERBB3, TAF9, SKIC3, BLTP2, IFT25, DHX30, GPR135, SUGP1, CLK2, NRDC, PTPRF, IRAK1, MTDH, NCAPH, COMMD4, NAA10, EIF3B, SFMBT1, RBM15B, RGS12, CPNE3, NIPBL, ZNF7, ERICH1, RBIS, ADRM1, FAAP24, ELOC, ARFGAP2, CYTH1, NCSTN, ARMCX5, SLC39A4, SDHC, USP14, PDHX, IPO13, CPSF1, CYB5R1, TERF1, RBFOX1, KPNB1, TONSL, KEAP1, TTC1, VARS1, PMVK, TAOK2, H2BC13, BGLAP, TBC1D9B, DCAF8, HLTF, METTL13, PRM1, SCAMP1, EFNA4, ARHGEF11, PDE4DIP, JTB, ASB4, MACROD2, TP53BP2, WASHC5, PLCH1, IQCJ-SCHIP1, NPR2, LAMA4, HS2ST1, DPY19L4, CHAF1A, LIG3, HGS, EZH2, PEX13, ZKSCAN1, TTK, PUF60, FAF2, PSMD4, AP3B1, COIL, RNPEP, KIAA0232, EIF5B, RHEB, RBMX2, SCAP, CNPY2, CLCN6, TMCO1, FAM53A, POMK, PRKCA

Column: OTT-6-447-S4.xml.xls-t-test_p-value_threshold_0_01-Unnamed_118
Caption: Health. The fold changes of genes that were upregulated in cancer are also reported (**Supplementary Table 4**)  The fold change of genes that were upregulated in cancer
Genes (229): CREB1, CRAT, TROAP, PLS1, RAD23A, HNRNPA1, RNF103, CALB1, OXA1L, RAC3, DYNC1H1, FANCB, FARS2, CCNB1, H2AX, MKI67, ORC4, DHPS, USP46, H2AZ1, GET1, AURKA, HTRA2, MED24, SKIC3, CDK1, CWC27, SNRPB, IVNS1ABP, MAD2L1, AHSA1, HSPA4, HNRNPA3, RAD51, HMMR, PSMB7, MPC2, PEDS1-UBE2V1, RAD21, BCS1L, KMT2A, TAB3, PPP2R5A, EIF4A2, AKR1C3, TMEM126B, FAM149B1, GPX4, RHOBTB3, DOLK, YIPF3, LMNA, GNB1, TXNL1, ELP4, DENND5B, CENPI, FAM111B, RERE, OGT, DBP, ALMS1, CCNG1, KIF3B, UBE2V1, CNOT8, ECD, CENPF, CSTF2, NEBL, MAPK1, H4C12, IFT80, DDX60L, NHP2, PRIM2, PUM1, CDKN3, SLC33A1, NFYC, KIF2C, ARHGAP35, POU2F1, DFFA, ZFP2, H3C6, PMVK, BUB3, PPP1CC, MBD1, FXR1, RBBP7, SUZ12, ALG8, YY1, FASTK, NDUFA2, MET, DIXDC1, PRDX1, CKS2, ERGIC3, VCL, EXOSC2, DHX29, EPB41, C2orf72, PLK1, MTIF2, AGFG1, HNRNPH1, ZPR1, CEP19, TRIM24, VWA3B, ARPC1A, BRD8, IFT25, TAF2, NRF1, ZKSCAN5, PSMA7, SKP2, MSH3, SERPINA1, SMC3, TBCE, MTSS2, KCTD20, TTLL5, SCNN1G, H4C11, UCK2, RAN, TOP2A, ZNF483, TBC1D31, TLK1, NIPBL, GET3, PSMB3, ZNF75D, COPS7A, CSE1L, KDELR2, TCEANC, MAP3K9, SLC39A7, GRB10, DLG1, SOX5, ZNF207, HSPA5, TRIP11, MCRS1, PMS2, CBFA2T2, NUP42, CDO1, RPLP0, SSR1, ASCL1, CDC25C, CANX, DHX34, RRM1, MAPK14, SAC3D1, TM9SF1, SRP9, ZC3H3, RBM25, PEX5, SZRD1, PSMD11, RAD17, KANK1, FAM120A, SURF1, USP34, NRAS, UCN3, PTGES3, SLC39A4, CKAP5, CDK12, JADE2, UBE3C, SIGMAR1, HFE, USP31, PTTG1, TWF1, ARNT, TOMM70, SPPL2B, GPATCH2, MPHOSPH9, PIGF, KDM4C, RAD1, COPS6, ATR, CDK16, CDK7, APC, ZNF595, AP1S1, PRIM1, PDGFB, BMI1, DCTN3, CDKN2A, HSD17B4, YIPF4, PDE6D, POLR2D, PAK2, AGFG2, PEX10, FOXM1, MFN2, IP6K1, DLGAP5, FABP2, HNRNPAB, PLCG1, CDC23, METAP1D
